Paper: PMC8368024 (part 3 of 6)
Source: Rummagene, which extracts columns of genes from supplementary tables. Genes are given as human symbols even where the study used another organism, and not in the table's order.

Column: 41598_2021_96095_MOESM4_ESM.xlsx-1-4_vs_5-6-Unnamed_0
Caption: were divided into clusters according to the previous PCA results. Additionally, a Supplementary spreadsheet **3**  Supplementary Information 4
Genes (1991): MAF1, IGSF8, JAGN1, ACTN1, DUSP22, MRPL22, WDTC1, MYO1F, IL18R1, RPS13, LIMS2, DORIP1, TBC1D9B, LDLRAP1, KDM4B, TRAPPC14, DCAF6, DCTN3, PRDX6, NLRP1, RFWD3, INO80D, ITGAM, STIP1, COX20, AK1, MARCHF2, TCF20, PSMA2, COMMD8, TRIM10, FOXO4, DYNLL2, PRRC1, CALHM2, OAS2, TMEM39B, EIF3B, TSC22D4, RNF214, LAMTOR5, MED25, PIEZO1, SLC6A8, TGIF1, DOCK8, CTSC, ARHGAP26, ANXA5, RPS10, FECH, PARL, SLC35D4, RBMS1, HDGF, GPX1, TOMM7, PIGC, FBXO30, PTGER2, BTN3A3, PRF1, GTF3A, MYCBP2, EPN1, SMG6, LYST, ARID3A, GAB1, LAMTOR1, CD59, H2AJ, SP110, PDIA3, MLC1, CEP192, XPC, PPP3R1, BANP, GCNT2, KLHL36, TSPYL4, ATF1, GLRX3, TNIP1, TMEM267, ST13, EHMT2, MCM6, PCBP2, RPL6, TXLNA, PARP14, CCDC90B, MAT2B, MRPL11, DAB2, EPB41, RESF1, FAU, EI24, ZNF440, SDHA, AGBL5, MST1, PPA1, ANKRD42, SEC31A, CREBL2, ACACB, ZNF557, KLF10, HVCN1, ATG2B, PKNOX1, ZNF600, ANKRA2, MT2A, HIVEP3, HAGH, OAT, COPS3, RCSD1, WBP2, ATXN1, VTI1B, LAS1L, ABCD1, RARS2, RAP2A, RWDD1, MCUR1, RFLNB, CASC3, SERPINB9, AKAP13, LENG1, PPP6C, RAB29, UQCC1, SRP72, ATG4D, DYNLL1, SP100, CCZ1B, DNMT1, TTL, TM7SF2, RHOH, FCAR, RILP, SMIM5, SYF2, GBA2, RPL36, TBK1, FOXO3, RPL23, TBC1D5, R3HDM2, TSLIG1, RAMP3, SPART, EMC9, TIMM23, ANKH, TAF7, JAKMIP1, KIF13B, CCNT1, SP4, AURKAIP1, MXD4, SLFN5, GBF1, MRPL52, IGF2R, SH3GLB2, PAK2, CLK4, PAG1, UBE2F, CASP2, ITGB3, SPIDR, USP37, CCT4, AP4B1, TRIM14, ENTPD5, ZFPL1, KDM2A, ALDH16A1, PDE4B, PAN2, SLC35A4, ACHE, EGFL7, TMEM222, TSPAN14, DPCD, ACIN1, TXNL4A, BROX, SBK1, MTREX, ZNF738, SIN3A, COX7A2, CCDC7, GNB5, MX2, EIF3A, CDIPT, AKAP17A, RPS5, WBP4, RPL21, ZNF511, ZNF419, INAFM2, ACTR2, ETF1, RPS6KB2, OMA1, RPL34, SELENOK, TNRC6B, TNS1, EEF1D, NDUFA2, INPP1, COXFA4L3, ARMH3, SARAF, ZSWIM9, TPRKB, BLOC1S2, TAF2, TNFSF14, RBBP5, USP8, ARFGEF1, CCDC85B, ACD, GABARAPL2, WAS, KCTD10, WDFY2, RPL14, USP12, DMTF1, C5orf22, ZFAND4, GGNBP2, ACTR10, TIMM17A, GRAP2, RIN3, TBC1D25, COMMD6, TNIK, ETFB, RPL13, ACP1, PJA1, COX6C, UAP1, ARHGEF12, TPP1, POLR3GL, LARP4B, CORO1A, CGRRF1, MCM3, CCDC92, MKKS, CHP1, RAB3D, TSPYL1, TMEM167A, KATNA1, YBX1, DENND1B, UTP20, ITGAL, TBC1D8, MFAP1, YBX3, C6orf62, ADA2, YPEL3, RBX1, TRIP12, ID1, TIMM8A, SLAMF7, BTN2A2, BUD13, MRPS30, BCORL1, WDR1, ITFG2, SLFN12L, FBXO44, SEC16A, DENND4A, NCBP3, NET1, CD99L2, PREPL, ADD1, AK2, ZBTB48, CMIP, RPS11, COX7A2L, ZNF701, MDM2, HMGB1, RPRD1B, EHMT1, ADARB1, UBXN6, BLOC1S1, CAPN15, WTAP, CD8A, GSPT1, FAXDC2, LRRC61, COPB1, PRORP, UBFD1, SCOC, GSKIP, ZRANB1, ISCA1, SLC25A46, EDEM3, UBE2Z, PPP4C, SLC18B1, RPL37, STMP1, ENC1, CCDC25, NDUFB11, DRAP1, VGLL4, CCDC124, SYT11, TPGS2, CCDC82, SUSD3, OAZ2, HEXA, GUCD1, FAM120AOS, EIF4G3, NOL8, RBFA, CNPPD1, KLHDC2, PCTP, TULP3, RASGEF1B, ARMC8, MZT2A, IFRD2, CNBP, OSBP2, NUDT4, COMMD3, DROSHA, NIPAL2, PTRHD1, PFDN5, JARID2, CREG1, MYL6, VPS4A, COX6B1, CAMK1D, PLD6, ZFP62, CD81, DMAC2L, SPEN, ETNK1, CA5B, TAX1BP3, NPRL3, FLCN, CRYBG1, SDHAF2, TSLIG3C, TIMM8B, AKAP19, TBC1D13, TLCD4, VPS35L, PRR5L, MTSS1, PLCG2, ERAP1, C15orf61, BTN3A2, PBX1, MARCHF6, ZNF747, SEPTIN6, SETX, B4GALT3, TMEM60, GDE1, EIF1, AHSP, BABAM1, LIG3, OPTN, TRRAP, ABCC3, SLC35D2, MBOAT2, BMS1, PSMD4, CHD8, FGD3, NFIA, ZNF148, PLAC8, NDUFS6, ZNF26, BCL2L13, TRIM26, BAIAP3, H2BC8, PCF11, SEC24C, BIRC6, UNC13D, PVRIG, DRG1, MGA, NAA30, CDKN2C, COPRS, TFE3, PLA2G6, GDPD5, TIMM13, SEPTIN9, ATF6B, PPP6R3, SLC25A53, TRIM35, GRAMD1B, EVI2A, KLHL20, MUTYH, HPS1, C11orf71, RASGRP1, GPR132, RNF10, TMEM127, ABR, PTPN9, ERFE, KLHL25, LDB1, SPRYD4, NXT2, MED13, GSE1, DHX8, LFNG, ZNF84, RPL12, NACA, DUSP18, RPS15A, DGKD, ATP5PF, RPL7A, ELOB, TLR2, MROH1, IBA57, KLRD1, MANBA, MTURN, FNBP4, PI4K2B, DNPH1, WDFY4, GLRX5, RCAN3, STRN3, VCF1, EDRF1, UQCRQ, CCDC15, DNAL1, CDS2, CDYL, L3MBTL2, HERC3, MRPL37, ATXN7, RBIS, PTCH1, COQ8A, IGBP1, STX18, AKT1S1, CCNT2, TAF8, TMEM63A, CDC42EP4, MRPL10, CCL3L3, KCMF1, APOBEC3D, UFSP2, GPBP1L1, HIKESHI, PTGS1, MRPS16, CTDSPL, TRAM2, ABI3, ABHD17A, ISCU, FBRSL1, GMPR, CNTLN, EPHA4, OS9, ELOF1, PEBP1, ZDHHC13, PRDX2, RPL4, ABHD2, GRAMD4, PEX2, RNASEL, ENDOG, CDK13, BMP2K, STARD3NL, TRAPPC8, HIPK2, TRMT1L, POLE4, PDK2, TMEM14B, CLEC4D, DCAF12, HEXIM1, ZNF808, NPL, RPS6, FZR1, ADD2, TBC1D31, STING1, NDUFV2, ST6GALNAC4, RANBP10, CDC34, PAXX, H4C11, PPIB, SPSB3, CCDC18, TAOK1, OSGEP, STOML2, DHTKD1, DRAM2, INPP5B, TSPAN31, MMP24OS, MTCH1, TBCEL, VCPKMT, DOLPP1, CRAT, ETFRF1, ZZZ3, BICRAL, ALAS2, STAU1, FKBP8, NAPA, CXCR2, ERBB2, FBXW7, CKS1B, ACADS, DUSP23, SSNA1, EEIG1, POLR2J, IFI16, TRUB1, RPL7, SCLT1, FBXO9, NCAM1, PSMB7, PCNX3, MOSPD1, BLVRB, ECSIT, MRPL49, CNDP2, MPP1, TGM2, GAB3, DCAF11, E2F3, PNP, SLC48A1, XNDC1N, FAM107B, N4BP1, UBE2H, KCNH2, TREML1, ARL6IP4, RPS27A, FCRL3, NDUFAF8, VCL, THOC7, SLC38A10, SLC14A1, CHPT1, MAML2, KLF7, TMEM86B, GEMIN8, NDUFA6, TAF12, SESN3, TSPAN17, BECN1, CDC16, PIAS4, PCIF1, FKBP1A, RBM6, ZNF211, CCNG1, RSBN1, CD180, RAB3IL1, MAMDC4, MTF2, HLA-F, CNOT6, TRAPPC12, APOL6, AEN, CREBRF, CUL3, BCAS3, OTUB1, TUBB1, SGK3, SAMD9L, RNF216, NIBAN1, RASSF4, FAM204A, LY96, UPF1, WDR7, YOD1, GSTO1, ACTR5, C2CD5, MLX, C1S, POGK, FAM91A1, FBXO7, ITPKB, PRDM2, PWWP2A, ZC3H10, DOCK11, BTN3A1, HECTD3, CARS1, SPG11, ACSF3, SKP1, SLF1, HES6, ZFAND5, GET3, UXT, PRPSAP1, LRRK1, COPS5, KANK2, CNOT10, EIF1B, TERF2IP, LRFN1, MX1, ZNF430, CLIC2, TOX, TCF3, DNAJC2, CWC15, PLAAT4, PIP4K2A, GID8, YPEL5, SNX3, MAP3K3, COA8, COA7, VPS35, PRR5, UTRN, SEMA4A, KIF3C, SLC38A5, PINK1, CCNJL, GOLGB1, NTAN1, HTRA2, GNAS, RNF139, RNF125, FLVCR1, CMTM7, EIF2AK1, MAPKAPK5, SHARPIN, SOCS5, CAB39L, INTS3, CDK9, GATA3, SAP18, NRGN, MED13L, RPS7, PYGB, PPP3CB, GBGT1, DNAAF2, RNF4, IKZF2, PSMD9, KEL, ATP5F1E, SENP1, ACYP1, SPATA13, CILK1, ZNF653, MRE11, PDCL, MAN2A2, PRKAB1, SLC30A9, SLC25A39, MIEN1, POLR3C, SLC66A2, SUPT16H, IFT20, SNRPD2, CIPC, TMEM126A, KRT1, QPRT, ZER1, MID1IP1, ATP11A, MTHFR, PDSS2, LMO2, RC3H1, CHMP5, ELL2, ANKDD1A, EVI5, GATAD2B, MRPS7, SUGT1, RPL35, TPR, MED15, ITM2B, RPL27, TRIM21, TXNL1, PTOV1, TIAL1, LAPTM4A, NCAPD2, CSDE1, TMEM59, SDE2, COPS4, WASHC2A, FLNA, MAN1A1, EIF3M, HBQ1, RUFY1, SLFN13, FKBP11, TMEM70, H2AZ1, C1orf122, BBOF1, KLHL18, HECA, GMEB1, PCMTD2, HBG2, TRAF1, JRK, TMEM42, SLCO4C1, MCTS1, COPS9, EPB42, CHMP3, FAM89B, TTYH3, TRIR, ATR, PRRC2C, SNX20, TECPR2, PPOX, DNAJB2, CBX5, LYAR, NDUFAF3, SLC25A35, ESYT1, SELENBP1, GNA12, TANGO2, KLHL24, EMSY, CCT2, GPN2, AAMDC, DENND11, CCNC, PLCXD1, GCLC, GDI2, SYTL2, MAP1LC3B, SNX4, NUDT2, FIS1, AP1AR, DHX57, PPWD1, RPS27L, TMEM229B, SUDS3, REXO2, MEA1, PPP4R3A, SEL1L3, EIF4EBP1, STK10, B4GALT2, GLT1D1, SP140L, C1D, DYRK2, ZNF281, NDUFA3, SMARCD1, USP7, ALDH5A1, CD7, SAFB2, ADGRG1, ANAPC11, ABTB1, RAP1GAP2, TRIM58, ERO1B, PRR14L, COPS2, MFN2, KLC3, HELB, SH2D3C, NKAPD1, PXMP2, CD84, RPS3A, BBS7, SH3BP1, U2AF2, NXN, PRR14, RRP7A, FLACC1, RAB6A, TMEM131, MORF4L1, CCNI, FRA10AC1, TSC22D2, C12orf57, BCL2L1, BOD1, CASP8, LYSMD3, SMARCD3, EXT2, SEC61B, TMEM43, TRIM5, POP7, SUMF1, SLC10A7, TMCC3, PSMF1, OST4, DNAJC3, SERINC5, CCDC66, BNIP3L, ZC3H13, PRKCB, LNPEP, ERMAP, LIN7B, KIF5B, COXFA4, FMNL3, PEX1, NCR1, PCGF5, JTB, PAM, ASXL2, DNMBP, KHSRP, ANKIB1, DIAPH1, SHC1, UBXN7, ATP5MG, IQGAP1, PNN, NR1H2, ATG101, SART1, TIPE1, RPL3, USP11, ZNF200, KAT2B, SNX2, ARFGEF2, PPP1R10, IER5L, NFATC3, ATP13A2, NPM1, MOGS, TMEM250, TP53I3, PIGBOS1, EIF3J, SLC1A5, HBM, ELP6, VPS13C, SRPRB, PPP1CB, CBL, ATG3, COX17, IRF8, CHIC2, GKAP1, EIF4EBP2, ATF7IP, PIK3CG, PITPNM2, OAZ1, RHOB, PPARGC1B, PLEKHA3, PSEN2, PRPF38B, EIF4A2, MAP2K3, ARF4, EMC1, VPS53, KATNBL1, MAP4K2, CHID1, BACH2, COA5, CACUL1, GUK1, MRPL54, RUNX3, FBXL12, SLC16A1, CPOX, RNF187, PWWP2B, HRH2, APBB1IP, DAP, KLF1, ZNF689, VWCE, CCDC71, TSHZ1, TRERF1, COA6, TMEM11, AP2M1, CARHSP1, PFDN4, AP1M1, RAN, SUPT4H1, TMSB10, BBIP1, ING1, ATP5MK, LARP1B, KICS2, EMC3, SNX27, ARK2C, CCDC167, TAOK2, SLC9D1, ERICH1, TCEANC, ZNF587, STRADB, CCNDBP1, NDUFS4, PNPLA2, PEAR1, MMP9, RRAGA, DCTN4, ZNF593, UQCR11, MED1, FANCA, PTPRC, CISD2, GGPS1, LPP, RSBN1L, FADS2, GPX4, CALCOCO2, RHOBTB2, RASA2, RPL17, RPL31, DCAF7, NME4, UBE2L3, SLC4A4, TTC33, TCEAL4, CAPZB, C11orf96, RPSA, TBC1D22B, MRPL15, PHF3, TSNAX, HMGCS1, CKAP4, FCMR, APAF1, GDF15, RLIG1, UQCRC2, FERMT3, SEPTIN1, NENF, PIAS1, GRK4, CMBL, TASOR2, ZDHHC8, NCALD, HRAS, BAG5, DCAF10, CX3CR1, HIGD1A, MOSMO, EZH1, NFU1, CD22, FUS, CD40LG, HMGN5, IPCEF1, LEMD2, ORAI2, TAF13, UBL7, FURIN, EVL, ALG5, SMAD2, PYHIN1, SRSF8, MARCKSL1, SLC37A2, RNF181, UBL5, UBA52, SH3BGRL, NCOA3, HTRA1, IL32, SUCO, XRCC1, RASA3, ARRDC4, VAMP1, MAFK, TMOD1, RNF138, BCAM, FNBP1, MICAL2, PARG, CD37, H2BC5, FGD2, ALG11, EWSR1, NCK2, RRBP1, DCUN1D4, NFKB1, TBC1D20, COX7B, EIF2AK2, ASH2L, USP48, SMOX, PDS5B, STK11, ZC3H7B, BRPF1, IMPA2, CCDC34, GPATCH11, SPIN1, MIMS2, NSUN3, RPLP1, SP1, ZNF585A, RAPGEF1, SYNE1, KMT2A, CBX3, DCTD, ZNF318, UBE3B, PITHD1, GNAI2, CHFR, UBR1, SIDT1, HEBP1, REEP3, VTA1, RPS25, TOX2, MPIG6B, TNFAIP3, FKBP1B, SUV39H1, XPO7, EPG5, CHMP2B, TAL1, JAK1, TMA7B, MLEC, RAB8A, RETREG2, RPL26, ACO2, SLC25A37, AXIN1, SORL1, TRMT5, CCR1, PIM1, AK9, PLCB1, REST, CREBBP, SEM1, DOCK10, LSM1, COPG1, APEX2, BBX, MRPL14, MMAB, H1-2, PSME4, MRFAP1L1, ANKRD52, MOB1B, SH3KBP1, OSGIN2, PA2G4, DCBLD1, RPS14, FUNDC2, COX7C, MCMBP, PYM1, RNF130, SERINC3, DSE, SLC16A7, MCCC1, PDPK1, PPT2, ARHGEF1, H2BC4, XPNPEP1, SUB1, MRI1, BCL7B, OSBPL3, THOC1, POLD4, MPZL2, ATP5ME, DHX40, YPEL4, ADAM28, CTNNAL1, MAPKAPK2, ZC3H4, FLII, C5orf63, VAV3, SLC29A3, SMIM1, TJP2, CHCHD2, RAB5IF, MARCHF8, CCDC191, DPF3, SYK, MRPS15, SGPL1, HNRNPH2, ZBTB7A, SRSF3, AQP1, MPG, WSB2, CDIP1, UFD1, CAMLG, CASP1, UBB, AGK, PUM1, GTPBP2, CABIN1, AMFR, SLC8A1, ANP32B, NFAT5, IFI27, BTN2A1, IL2RG, PF4, ZNHIT3, TMEM9B, MKRN1, ZMAT2, COPE, NEIL2, TAOK3, PRKDC, RAB13, CTR9, TCEAL3, NUP188, CYFIP2, UBQLN1, DNAJC27, RPL5, PPP1R3E, PEAK3, CAST, PSMG3, DCAF8, SEPTIN5, SELENOW, TCP11L2, ITGB1, SLC38A1, ARMC7, CLINT1, CXCL1, HBB, PTPN6, TMEM63B, COX5A, CSTF2, SMC1A, LILRB3, RCOR1, VAMP7, RPL24, RPS29, F13A1, ATP6V1B2, PET100, ST6GAL1, ZBTB44, DEPP1, SSH2, PLVAP, CNOT9, IARS1, PIGN, ATP5F1C, MRPS21, STK38L, PACS1, GRK5, METTL25B, SLU7, HSBP1, ANXA11, YIPF2, TK2, TMED8, POLR1D, SLC66A3, RAB2B, KLRG1, KLF13, CXCR1, TRANK1, SLC24A4, TMEM158, E2F2, TBXA2R, CRIPT, CEP20, MBNL3, SRRD, MYD88, DPP4, EDC3, HOXA10, PHLDA2, FARSB, PARP1, NAPG, S1PR5, COQ7, TGOLN2, MGRN1, SOD1, LSM3, COA3, GADD45A, TES, PEDS1, RPL13A, NUP210, EEF1B2, TFDP1, DCK, CMTR1, THAP11, RPS27, BCLAF3, LRRC8C, CTDP1, RPS9, GIMAP6, ANKRD9, STT3B, METTL25, ZNF675, TMCC2, MRPL12, CDKN1B, ZFP91, ITGB3BP, C2orf69, FEM1B, SAP30, SLC30A7, DISC1, CD2, RPL39, KLF12, ANAPC5, SLC6A9, REL, POGZ, SRSF2, RBL2, LAMTOR4, TMBIM6, SNRPN, PASK, CPNE5, TET3, MORF4L2, DPY30, DNASE1, OSBPL8, BCL11B, RPS24, RBMX, BSG, STK16, DUS3L, HMBS, C12orf43, MRPS33, SMIM13, ARMC10, VRK1, ANP32A, FAM117A, ATF6, KDM5A, STRADA, YY1AP1, RAB6B, PPM1B, IKZF1, DCUN1D1, UBE2D2, MAML1, INTS15, TBC1D10B, MGST2, FZD3, SZRD1, TEP1, USP4, C16orf54, FGFR1OP2, NOTCH1, BLZF1, STK35, RNF123, RAP1GAP, H2AC20, MED28, BAG1, C17orf58, VDAC3, MAN1A2, SRSF4, CZIB, PYROXD2, XK, CREB3L2, IK, ZKSCAN5, TRMT1, ITPR2, PCNP, RAB18, DMTN, PTGDR, ZNF346, CDAN1, MYO5A, RAC2, PTK2, CD53, TGIF2, HIPK3, NUDT1, EXTL3, NDUFB5, ULK1, PTPMT1, ATAD2B, ARSG, STX7, NFYB, CARD16, HDGFL3, SPTY2D1, ZBTB40, PLAGL1, LRRC42, XAF1, CIZ1, CHST15, SLC35D1, ARL4A, PRDM1, PLK1, RPS8, CCDC32, RBM8A, ENPP5, PERP, UROD, PPP1R18, CBX4, AGO3, SEC24D, RPL32, RPS15, ATXN2, LRP10, WDR48, EMC6, MAPK1IP1L, GPATCH1, MIGA1, TSSC4, TRIM66, PCED1B, APH1B, FAM117B, TBL1XR1, BTF3, DDHD1, RPS20, TMEM183A, POMGNT2, TMEM256, ME2, GID4, ASCC2, IQGAP2, LZTFL1, NAA38, MAP3K5, PTEN, BICDL1, ZDHHC3, FZD5, ZSCAN2, PARP9, PCMTD1, ARPC1B, BACC1, B3GALT4, SDC4, TRIM38, H2AC25, HIBCH, SCAMP4, GALNT3, KIF20B, LYRM1, MS4A7, NEDD9, TBPL1, PIK3CA, CCDC91, MRPL43, OPA3, ANKRD44, DUSP28, ATP5PO, MICB, COX19, ARID1A, RPS17, TTC17, TZMP1, STXBP3, TAX1BP1, ANKRD17, ATG4A, FCRL6, RPS2, AIDA, LYL1, ENDOD1, ZDHHC2, BIRC2, ATM, BOD1L1, ACKR1, IFI27L1, ETFA, BCL9L, IFIT1B, DPF2, PSKH1, RPS18, RMND5A, PPM1A, FBXL4, ELOVL6, HLA-E, GNAZ, SLC4A1, GIT2, SPHK2, DECR2, AKR1C3, RPS19BP1, PSMC3, TLN1, ITGA2B, ATP5MF, SON, MARF1, ZNF136, RPL22, ANKRD36, DUS1L, SMIM20, WDR13, TBC1D1, EPHB4, TRAK2, TMEM106A, C3AR1, RINL, UFC1, NATD1, SF1, DEXI, PLEKHM1, ATF4, FTL, PDE3B, FOXN2, DBT, UBE2E3, PLAA, ARRDC3, PHF20, NDUFA11, HBA2, KAT6A, MXI1, SLC39A8, MRPS12, TMEM62, SCML4, GATAD2A, VPS37B, LIX1L, INPP4A, HMBOX1, GNS, ITPRIPL1, IGF2BP2, NFKBIA, WNK1, AGPAT3, CSKMT, NACA2, NDUFB8, TMED4, ISG20L2, ZNF516, ABCC4, MDGA1, ZNHIT6, ATP5MC3, YIPF6, OSER1, SMARCA2, NDUFB2, NAA20, H2BC18, POLB, C9orf40, KXD1, UNC50, MRPL51, GADD45B, HBD, C11orf24, DDX60, SAT1, WDR45, POLL, NOL4L, AVL9, PARK7, SNAP29, CORO2A, MPC2, EBLN2, RASGRP3, SLA, GRPEL2, NNMT, AFF4, ELF4, WDR82, PARP4, RB1, NDUFB10, BLCAP, SLCO3A1, RGS16, RGS10, RCOR3, PHACTR4, NGRN, EIF5, LAX1, PHYKPL, ZNF44, CLEC1A, MFSD2B, MTHFD2L, TCERG1, PPDPF, PTS, ZSWIM6, TUG1, COG1, RIPOR3, SPN, MSI2, ZFYVE21, RNF14, DESI1, MGAT5, NFATC2IP, C18orf21, PATL2, SIPA1L1, SLC2A1, GLO1, TMEM9, STRAP, UBE2E2, CDKAL1, HK1, RIOK3, GPRIN3, RPL30, IRAG2, SEC23IP, ORC4, ZNF428, ADGRE5, ZBP1, MRPL55, CLEC2D, FAHD2A, NT5M, INPP5K, ATP2B4, RBM38, LRRC75A, GNG10, RPS6KA3, UQCRB, ALKBH5, UBASH3B, KLHL12, MGAT2, CDKL1, L3MBTL3, ILK, BMI1, EIF3H, CASP10, TTC16, ACSL5, LTAP1, SNAPC3, NFE2, RPL9, TAF15, RPL39L, FDFT1, TUBGCP5, UBE2J2, MARCHF1, CXCL2, MRPL27, ANAPC16, TTC1, NAP1L4, LPXN, SNCA, CLCN3, PIGQ, RDH11, WDR26, MINDY1, NAB1, ECH1, GATAD1, CEP350, NAA10, RBM12B, RNF11, USB1, PSMA7, SPTB, SNTB2, GNPTAB, DYRK4, AKAP7, JADE2, TMEM14C, LRRFIP1, SREK1IP1, CEPT1, MNT, TACC1, NEK1, TMA7, PALS2, YIPF1, PABIR2, MPV17, ATOSB, NCOA4, CLIC4, FEM1A, NDUFA1, RGS18, SLC35E3, POM121C, PDCD4, TENT5C, RPL35A, HDDC3, JAZF1, TMEM107, CDC37, C5orf24, SEMA4D, C3orf62, CIAO2A, ARHGAP1, ACOX3, OSBP, XYLT1, DDX17, RSL24D1, IARS2, TRAPPC2L, TRMT112, RCL1, ASGR1, DNAJA2, PCBP1, TRIM27, CDKN2D, FNIP2, TUSC2, LCP1, STK4, WDR11, MYL4, PLXDC2, NDUFB1, EPS8L2, GADD45G, PCNX1, CYBRD1, SNX5, NKTR, APBA2, ZBTB4, TPT1, UBE2D3, ABCB8, SF3A2, OPA1, ADPGK, IKBKB, ADIPOR1, MACF1, SH3BP5, GHITM, NHSL2, ZNF830, COX11, FAM20B, ZC3H6, GPR146, MYNN, ELF1, SIMC1, PSMB1, CMTM2, UBE2M, TCHP, ARL16, TBC1D17, METTL9, IL21R, AKT2, GFOD2, BCL2A1, MYH9, RUNDC3A, RPS12, ZNF264, OXSM, LRRCC1, H1-3, ATP13A1, SLAMF6, PPM1M, USP38, COX6A1, RBM28, DPH2, DDX19A, SIAH2, PKIG, RAVER1, POC1B, EIF1AX, ANAPC7, SLPI, DHCR24, CYB561A3, CD3G, GLG1, FAM228B, SNF8, STK38, SF3B2, BPGM, RBM4, FAM78A, ADD3, RPL11, NADK2, ZXDC, RCAN1, ODC1, VIRMA, ANK1, RPL22L1, SPAST, UBXN11, C1QBP, BMP1, ATP5MC2, FAS
